Paper: PMC4944011
Gene lists read by software from the paper's tables and supplementary files (Rummagene). Names were converted to human gene symbols, whatever the organism studied; row order is not kept.

Column: NIHMS437097-supplement-3.xls-GeneExpression-Unnamed_2
Caption: renal cysts as compared to minimally cystic or normal tissue (Fig. 3f, g and **Supplementary Table 2**)
Genes (46): LDHAL6A, HK2, PKLR, PFKL, LDHB, PGK1, GPI, PDHA1, ALDH1B1, PFKP, ADH7, ADH5, HK3, ALDOC, PGK2, ENO2, ALDH3A1, PDK1, LDHAL6B, ENO1, ALDOA, ALDH9A1, PGAM2, LDHA, GAPDH, G6PC1, GALM, PKM, GCK, TPI1, FBP2, HK1, LDHC, ACYP1, FBP1, G6PC2, ENO3, PDHA2, BPGM, PFKM, PGM2, PDHB, PGM1, ALDH3B2, ALDOB, PGM3
